Paper: PMC9720257
Source: Rummagene, which extracts columns of genes from supplementary tables. Genes are given as human symbols even where the study used another organism, and not in the table's order.

Column: Data_Sheet_1.CSV--AccID; Data_Sheet_1.CSV--Symbol; Data_Sheet_1.CSV--AccID_1; Data_Sheet_1.CSV--Symbol_1
Caption: datasets, including CPDB, KEGG, Reactome and MSigDB. The detailed DDR signatures were summarized in **Supplementary Table S1**  List of DDR related regulators  Click here for additional data file
Genes (65): ACER2, ACKR3, AEN, ALKBH2, BAX, BCL2, BCL2L1, BCL2L11, BTG2, CASP3, CD74, CDIP1, CDKN1A, CDKN2AIP, CLU, CRADD, DDB2, EPHA2, EXD2, EYA2, EYA4, FBXO4, FBXO6, GADD45A, HMGB1, HMOX1, HUS1B, IMMP2L, IRF7, MACROD2, MAPK12, MAPT, MDM2, MGMT, MORC2, MSH3, NBN, NEIL3, NPAS2, NUPR1, PARP9, PCBP4, PCLAF, PHLDA3, PLK3, POLD4, RFC3, SAMHD1, SFRP2, SGK1, SNAI1, SPRED2, SPRED3, STK33, TEX15, TIGAR, TNF, TNFRSF1B, TP73, TREX2, USP51, VAV3, ZC3H12A, ZMAT3, ZNF385A

Column: Data_Sheet_3.CSV--probe
Caption: three independent cohorts. Cluster-specific signatures were identified using the nearest template prediction (NTP) algorithm (**Supplementary Table S3**)  Biomarkers of DCS1 and DCS2  Click here for additional data file
Genes (196): ADH7, AFM, AGTR2, ALDOB, ANKRD60, APCDD1L, APELA, APOA4, APOC3, AQP2, ASIC5, ATP6V0A4, ATP6V0D2, ATP6V1G3, BARX1, BSND, C1QL2, C20orf141, C4orf17, CA10, CALB1, CALML5, CCN5, CHRNA4, CHRNB3, CIBAR2, CIDEC, CLCNKB, CLDN8, CNTNAP5, CPXM1, CRABP1, CRHR1, CRP, CTXN3, CYP17A1, CYP4A11, DES, DIO1, DMRT2, DMRT3, DNTT, DSG3, EDN3, EPPIN, F11, FAM47C, FGA, FGB, FLRT3, FOXI1, FUT9, FXYD3, G6PC1, GDA, GJB6, GOLGA6L2, GPR15LG, GPRC6A, GRP, HAS1, HEPACAM2, HHATL, HMGCS2, HP, HPR, HS3ST4, IL6, IVL, IYD, KCNK17, KLK1, KLK15, KNG1, KRT14, KRT20, KRT34, KRT5, KRT6A, KRT6B, KRT6C, KRT75, KRT79, LBP, LCN1, LMX1B, LRP2, LRRC15, LRRC52, LY6D, MAGEA3, MAPK4, MCCD1, MMP13, MMP9, MUC15, MUC17, MYH4, MYH8, MZB1, NCR3LG1, NMRK2, NPHS2, NPR3, NR0B1, NR0B2, OBP2A, OR13A1, PADI1, PAEP, PAH, PCBP3, PDCL2, PIK3C2G, PLA2G2A, PLA2G4F, PODNL1, PRLR, PTH, PVALB, RBP4, RFLNA, RGS7, RHBG, RHCG, RPTN, S100A7, SAA1, SAA2, SAA2-SAA4, SAA4, SBSN, SCEL, SEMA3D, SERPINA11, SERPINA7, SERPINB13, SERPINB3, SERPINB4, SH3GL2, SLC10A2, SLC12A1, SLC12A3, SLC13A1, SLC13A2, SLC16A9, SLC22A24, SLC22A6, SLC22A8, SLC30A8, SLC34A1, SLC38A4, SLC38A5, SLC4A1, SLC5A8, SLC6A15, SLC6A19, SLC7A13, SLC9A2, SLC9A4, SORCS1, SOST, SPACA4, SPRR1A, SPRR1B, SPRR2A, SPRR2D, SPRR2E, SPRR3, SSX5, ST8SIA2, STMN2, SYT10, SYT14, TACR3, TBC1D3E, TBX5, TCHH, TEX101, TF, TGM1, THRSP, TMEM174, TMEM213, TMEM52B, TMPRSS2, TNNT1, TRIM54, TRIM63, TYRP1, UGT2A1, UNC5D, VSTM2A, WFDC10B, ZNF804B, ZP1
